Gene lists read by software from the paper's tables and supplementary files (Rummagene). Names were converted to human gene symbols, whatever the organism studied; row order is not kept.

Genes (18): FLT3, PDGFRA, PDGFRB, EPOR, CRLF2, TSLP, NTRK3, TYK2, ABL2, CSF1R, IL2RB, LYN, BLNK, FGFR1, DGKH, JAK2, PTK2B, ABL1
Column: ijms-22-06411.nxml--Kinase_Fusion_Identified_in_Ph-Like_ALL
Caption: [91]. The kinase fusion and partner genes identified in Ph-like ALL are presented in **Table 2**  Kinase fusion and partner genes identified in Ph-like ALL, and therapy strategiesABL1ABL2PDGFRBPDGFRACSF1RCRLF2LYNJAK2EPORTYK2TSLPDGKHIL2RBNTRK3PTK2BFLT3FGFR1BLNK

Paper: PMC8232636
